Source: Rummagene, which extracts columns of genes from supplementary tables. Genes are given as human symbols even where the study used another organism, and not in the table's order.

Genes (138): ADAMTS2, AGTR1, AKR1C1, AKR1C3, ALPK1, ARHGAP42, ARID5B, BDH2, BMP4, BNC2, C6, CAV1, CCDC170, CCL11, CCL16, CCL2, CCL8, CDH12, CDH13, CFB, CFHR1, CLEC2B, CLIC6, COMP, CPXM2, CRP, CRYBG3, CSMD3, CXCL12, CYBRD1, CYP4B1, DEPDC1B, DKK3, DLGAP1, DYSF, EFHD1, EGFLAM, EGR3, ENTREP2, ERN1, ETS2, F2RL1, FABP1, FAM90A1, FAS, FCGR3B, FMO1, FMO4, FOXP2, FZD7, GABRP, GIMAP1, GIMAP7, GJA1, GLI3, GSTA1, GSTA2, HEY1, HLX, HOATZ, IL20RA, IL33, ING2, ITGA8, ITLN1, JCAD, KANK3, KCNK1, KDR, KRT5, LGI4, LILRA2, LPAR1, LYPD3, MMP1, MMP13, MMP14, MNDA, MPZL2, MYOCD, MYT1L, NFATC1, NFIB, NHSL1, NKAIN2, NOTCH2, NTF3, NTN4, NXN, OR52E8, OSBPL10, PAX9, PCDH17, PDGFRA, PDZRN3, PMEPA1, PYCARD, PZP, RASSF9, RHBDF1, RNASE1, RSPO3, S100A11, S100A16, S100A8, SATB2, SCN11A, SCNN1B, SEMA3B, SERPINE2, SH3GL2, SLC44A5, SLC6A20, SNTB1, SPEF2, SPRR2A, STAT6, SVEP1, SYNPO2, TBX15, TNC, TNFRSF11A, TOX3, TP63, TWIST1, UNC5A, UNC5C, USP31, UST, VIT, VTCN1, VWA5B1, WIF1, WWTR1, YAP1, ZIC4, ZNF311, ZP2
Column: aging-12-102751-s001..xlsx-Sheet1-Supplement_Table_4_Pearson_analyses
Caption: and expression level were selected (p < 0.05, R < -0.2, Figure 3C and **Supplementary Table 4**)

Genes (496): ABTB3, ACSBG1, ACTA2, ACTR3C, ADAMTS2, ADGRA2, ADGRE2, AGR3, AGTR1, AHNAK, AHNAK2, AKAP14, AKR1C1, AKR1C3, ALDH3A1, ALDH3B1, ALOX15, ALPK1, ALX1, ANGPTL4, ANKFN1, ANKRD35, ANPEP, ANXA1, ANXA8, APOBEC3A, AQP3, AQP5, ARHGAP25, ARHGAP42, ARID5B, ASPM, ATF3, ATP2B2, BBC3, BCHE, BCL6B, BDH2, BGN, BHLHE40, BMP4, BNC2, BPIFA1, BPIFB1, BPIFB4, BST2, C11orf87, C17orf58, C1orf94, C6, CA4, CADM2, CAPN13, CARD6, CAV1, CAVIN1, CAVIN3, CBLC, CCDC102A, CCDC170, CCDC3, CCDC88C, CCL11, CCL16, CCL2, CCL8, CD34, CDA, CDC42EP1, CDC42EP4, CDH12, CDH13, CDH9, CDHR4, CFAP45, CFAP73, CFB, CFHR1, CH25H, CHI3L1, CHRM3, CITED2, CLEC2B, CLEC2L, CLEC3B, CLIC6, COL15A1, COL16A1, COL26A1, COL4A5, COL4A6, COL6A2, COL8A1, COMP, CPXM2, CRISPLD2, CRP, CRYAB, CRYBG3, CSAG1, CSF2RB, CSF3R, CSMD3, CT45A7, CX3CR1, CXCL12, CXCL17, CYB5R2, CYBRD1, CYP4B1, DAW1, DCDC2B, DCLK3, DCN, DDAH2, DEFB1, DEPDC1B, DISP3, DKK3, DLGAP1, DLX5, DNAH10, DNAH3, DNASE1L3, DYSF, ECM2, EFEMP1, EFEMP2, EFHD1, EGFLAM, EGR2, EGR3, EGR4, EHD2, ELK3, ELOVL6, EMP1, ENTREP2, EPHX3, ERBB3, ERFE, ERN1, ERN2, ERRFI1, ERVV-1, ETS2, EVX1, F2RL1, F2RL2, FABP1, FAM110D, FAM174B, FAM180A, FAM3B, FAM90A1, FAS, FCGR3B, FCN1, FGF11, FGF17, FKBP5, FMO1, FMO4, FOSB, FOXJ1, FOXP2, FOXS1, FRRS1, FSIP2, FXYD3, FXYD5, FZD7, FZD9, GABRP, GFRA3, GGT5, GIMAP1, GIMAP7, GIMAP8, GJA1, GJB3, GJD2, GLI1, GLI3, GLRB, GNAI1, GNG11, GPR161, GPRC5C, GPX8, GSTA1, GSTA2, GSTA5, GSTM5, HAAO, HCAR2, HES4, HEY1, HEY2, HLX, HNMT, HOATZ, HSPA12B, HSPB2, HTR3B, ID1, ID3, IER2, IER3, IER5L, IFI27, IFITM1, IFITM2, IFITM3, IFNL2, IGFBP4, IGFBP6, IL1B, IL20RA, IL33, IL6, INAVA, ING2, IRS2, ISL1, ISLR, ITGA8, ITGB3, ITGB4, ITLN1, ITPKB, JCAD, JUNB, KANK3, KCNJ4, KCNK1, KCNK5, KCNN4, KDR, KIAA2012, KIF20A, KLF4, KLK11, KRT15, KRT4, KRT5, KRT79, KRTAP2-4, LAG3, LAMB3, LCN2, LCN6, LDLRAD1, LFNG, LGALS3, LGI4, LHX6, LILRA2, LILRB3, LIMS2, LIN28B, LIPH, LMO2, LONRF3, LPAR1, LPAR6, LRAT, LRFN4, LRG1, LRRC15, LRRC32, LYPD3, MAGEA12, MALL, MATN3, MFAP5, MLXIPL, MMP1, MMP10, MMP13, MMP14, MNDA, MPZL2, MRC2, MRGPRF, MSLN, MSMB, MUC15, MYBPHL, MYOCD, MYT1L, NAALAD2, NDN, NECTIN4, NEIL3, NELL2, NEURL3, NEXMIF, NFATC1, NFIB, NFKBIA, NFKBIZ, NHSL1, NKAIN2, NKX3-2, NLRP1, NOTCH1, NOTCH2, NOX1, NPR1, NPY, NR2F1, NRARP, NRN1, NTF3, NTF4, NTN4, NXN, OPN1MW, OR52E8, OSBPL10, OTC, PAX9, PCDH11Y, PCDH12, PCDH17, PCOLCE, PDGFRA, PDZRN3, PEAR1, PGGHG, PIGR, PLA2G10, PLEK2, PLK4, PLPP2, PLS3, PLVAP, PMEPA1, PNPLA3, PPP1R14D, PROK2, PROSER2, PRRX2, PRSS8, PTGER4, PTGES, PTH1R, PYCARD, PZP, RAB34, RARG, RARRES1, RASSF9, RBP7, RCN1, REP15, RGS2, RHBDF1, RHBDL3, RHOV, RIPK4, RNASE1, RNF150, RRAD, RSPO3, RTKN2, S100A11, S100A14, S100A16, S100A4, S100A8, S100A9, SATB2, SCARA3, SCD5, SCGB1A1, SCGB3A1, SCN11A, SCNN1B, SEC14L3, SELE, SELENBP1, SELP, SEMA3B, SERPINB3, SERPINB4, SERPINE2, SERTAD1, SERTAD2, SESN1, SFRP5, SH3GL2, SHE, SHISA7, SHROOM4, SIAH3, SLC16A5, SLC25A43, SLC44A5, SLC45A3, SLC49A3, SLC51A, SLC51B, SLC66A3, SLC6A20, SLC7A2, SLCO2A1, SLITRK6, SLPI, SNTB1, SNTN, SOD3, SOWAHD, SOX10, SOX18, SOX2, SOX8, SP100, SPEF2, SPRR2A, STAC2, STAT6, STXBP2, SULT1E1, SVEP1, SVOPL, SYNPO2, TACSTD2, TASL, TBX15, TBX3, TBXA2R, TCF7L1, TENT5B, TFAP2B, TFPI, THBS4, TIMP3, TIPE1, TM4SF19, TM7SF3, TMC5, TMEM119, TMEM98, TNC, TNF, TNFAIP2, TNFRSF10A, TNFRSF10D, TNFRSF11A, TNFSF10, TNNT2, TNS4, TOR4A, TOX3, TP63, TPSB2, TREML1, TRIB1, TRIM72, TRIP6, TRPV4, TSPAN11, TUBA3E, TWIST1, UNC5A, UNC5C, USP31, UST, VASN, VGLL3, VILL, VIM, VIP, VIT, VLDLR, VSIG2, VTCN1, VWA5B1, WDR86, WIF1, WTIP, WWC1, WWTR1, XCL1, XK, YAP1, ZFP36L1, ZIC4, ZNF189, ZNF311, ZNF385C, ZNF608, ZP2, ZP4
Column: aging-12-102751-s004..xlsx-Sheet1-Supplement_Table_3_Differentially_expressed_genes
Caption: to be upregulated and 438 genes were downregulated in regrowth group (Figure 2C and **Supplementary Table 3**)

Paper: PMC7041752
